Source: Rummagene, which extracts columns of genes from supplementary tables. Genes are given as human symbols even where the study used another organism, and not in the table's order.

Genes (43): G6PC1, ALDOB, DAO, HAO2, CYP4A11, MTTP, SLC13A3, CYP8B1, SLC22A11, SLC2A2, PIPOX, KMO, CYP3A5, ADH6, SLC22A12, PLA2G12B, MIOX, CYP17A1, AFM, SLC6A19, AGXT2, SLC22A13, SLC22A8, SLC17A3, REN, CYP4F3, FABP1, ABCC2, SLC22A6, GSTA1, SLC13A2, SLC10A2, SLC17A1, CYP4F2, HPD, ALB, UGT1A3, SLC47A2, PAH, HNF4G, SLC22A7, NPHS2, GLYAT
Column: DataSheet_1.docx-0-Node1
Caption: R software package “WGCNA” (14). Consequent to clustering, two outlier samples were removed ( **Supplementary Figure 1**)  Click here for additional data file

Genes (43): SLC13A3, CYP4A11, CYP8B1, SLC22A8, TTC36, SLC22A7, CYP4F3, UGT1A3, SLC7A9, UGT1A9, NPHS2, GSTA1, PAH, ALB, FABP1, SLC6A19, SLC22A12, MTTP, SLC22A11, SLC2A2, UGT1A5, CYP3A5, CYP4F2, HPD, PLA2G12B, SLC17A3, SLC13A2, ALDOB, KMO, SLC17A1, HAO2, GLYAT, SLC22A13, REN, DAO, TMEM174, G6PC1, SLC10A2, SLC28A1, GSTA2, SLC47A2, SLC22A6, PIPOX
Column: DataSheet_1.docx-0-Node2
Caption: R software package “WGCNA” (14). Consequent to clustering, two outlier samples were removed ( **Supplementary Figure 1**)  Click here for additional data file

Paper: PMC9922996
